Paper: PMC5764069
Source: Rummagene, which extracts columns of genes from supplementary tables. Genes are given as human symbols even where the study used another organism, and not in the table's order.

Column: trd-2-trd015.nxml--Gene
Caption: Perls stain. A summary of the different subtypes of NBIA can be found in **Table 4**  Subtypes of neurodegeneration with brain iron accumulationPANK2PLA2G6C19orf12WRD45COASYFA2HATP13A2DCAF17FTLCP
Genes (9): ATP13A2 C19orf12 COASY CP DCAF17 FA2H FTL PANK2 PLA2G6
